Paper: PMC11416018
Gene lists read by software from the paper's tables and supplementary files (Rummagene). Names were converted to human gene symbols, whatever the organism studied; row order is not kept.

Column: 13287_2024_Article_3889.nxml-Table_2-Target_receptor
Genes (6): ACE2 CTSL ITGAV ITGA5 TMPRSS2 ITGA3
